Paper: PMC11962514
Source: Rummagene, which extracts columns of genes from supplementary tables. Genes are given as human symbols even where the study used another organism, and not in the table's order.

Column: pnas.2502064122.sapp.pdf-0-Category
Genes (22): B2M, EIF2AK2, GAPDH, IFIT1, IFITM1, IFITM2, IFITM3, IRF7, ISG15, ISG20, LY6E, MITD1, MOV10, MS4A4A, MX1, MX2, PARP10, PARP12, PML, RSAD2, RTP4, SAMD9L

Column: pnas.2502064122.sapp.pdf-1-SAMHD1
Genes (10): CHMP1B, CHMP2A, CHMP4B, SHFL, SLFN11, SLFN12, THEMIS2, TRIM5, TRIM56, ZC3HAV1

Column: pnas.2502064122.sd01.xlsx-Human-PROVISIONAL_ENSEMBL_ID
Genes (525): ABCA9, ABLIM3, ABTB2, ACTN2, ADAMDEC1, ADAR, ADM, AGBL2, AHNAK2, AIDA, AIM2, AKT3, ALDH1A1, ALYREF, AMPH, ANGPTL1, ANKFY1, ANKRD22, ANKRD45, ANXA2R, APOBEC3D, APOBEC3F, APOBEC3G, APOL1, APOL2, APOL3, APOL4, APOL6, AQP9, ARG2, ARHGAP17, ARHGAP27, ARHGEF3, ARL9, ASPHD2, ATAD1, ATF3, ATP10D, AZI2, B2M, B3GALNT1, B4GALT5, BAG1, BATF2, BATF3, BCL2L14, BCL3, BIRC3, BLVRA, BLZF1, BMAL1, BRIP1, BST2, BTC, BTN3A3, BUB1, C1S, C3AR1, C4orf33, C5AR2, CA13, CALHM6, CASP1, CASP10, CASP7, CCDC184, CCDC92, CCL19, CCL2, CCL4, CCL5, CCL7, CCL8, CCNA1, CCND3, CCR1, CD163, CD274, CD38, CD47, CD69, CD7, CD74, CD80, CD9, CDK17, CDK18, CDKN1A, CEACAM1, CEBPD, CES1, CFB, CGAS, CHMP5, CIITA, CIMAP1B, CLDN23, CLEC2B, CLEC4A, CLEC4D, CMPK2, CMTR1, CNP, COMMD3, COXFA4L3, CPEB3, CPT1A, CREB3L3, CRP, CRY1, CSRNP1, CTCFL, CTSS, CX3CL1, CXCL10, CXCL11, CXCL16, CXCL9, CYP1B1, CYP2J2, CYTH1, DCP1A, DDIT4, DDX3X, DDX60, DEFB1, DEPP1, DHX58, DLL1, DNAJC1, DNAJC13, DTX3L, DUSP5, DYNLT1, EGF, EHD4, EIF2AK2, EIF3L, ELF1, ENPP1, EPAS1, EPSTI1, ERAP1, ERLIN1, ETV6, ETV7, EXOC3L1, EXT1, FAM107A, FAM111A, FAM241A, FBXO6, FCGR1A, FFAR2, FKBP5, FLT1, FMR1, FNDC3B, FNDC4, FPR2, FUT4, FYB1, FZD5, G6PC1, GAK, GALNT2, GALNT3, GBP1, GBP2, GBP3, GBP4, GBP5, GBP7, GCA, GCH1, GCNT1, GEM, GIMAP2, GJA4, GJD3, GK, GLIPR2, GLRX, GLYATL1, GMPR, GNB4, GPATCH11, GPX2, GRIP2, GSDMC, GTPBP1, GTPBP2, GUCY1A1, GZMB, HAPLN3, HAVCR2, HDX, HEG1, HELZ2, HERC5, HERC6, HES4, HESX1, HK2, HLA-C, HLA-DOB, HLA-E, HLA-F, HLA-G, HOXD3, HPSE, HSH2D, HSPA6, ICAM1, IDO1, IFI16, IFI27, IFI30, IFI35, IFI44, IFI44L, IFI6, IFIH1, IFIT1, IFIT1B, IFIT2, IFIT3, IFIT5, IFITM1, IFITM2, IFITM3, IFNGR1, IFNLR1, IGFBP2, IL15, IL15RA, IL17RB, IL18BP, IL1R1, IL1RN, IL22RA1, IL4I1, IL6ST, IL7, IMPA2, IRF1, IRF2, IRF4, IRF7, IRF9, ISG15, ISG20, JADE2, JUNB, KCNT2, KCTD14, KIAA0040, KIF5C, KLHDC7B, LAMP3, LAP3, LEPR, LGALS3, LGALS9, LGMN, LIPA, LMO2, LRG1, LRRTM2, LY6E, MAB21L2, MAFB, MAFF, MAP3K14, MAP3K5, MARCKS, MASTL, MAX, MCL1, MCOLN1, MCUB, MKX, MLKL, MOB3C, MORC3, MOV10, MS4A4A, MSR1, MT1F, MT1G, MT1H, MT1M, MTHFD2L, MVB12B, MX1, MX2, MYD88, MYOF, N4BP1, NAMPT, NAPA, NCF1, NCOA3, NDC80, NFIL3, NLRC5, NMI, NOD2, NOS2, NPAS2, NRN1, NT5C3A, NUB1, NUP50, OAS1, OAS2, OAS3, OASL, ODC1, OGFR, OPTN, P2RX7, P2RY6, PABPC4, PADI2, PAK3, PARP10, PARP12, PARP14, PARP9, PAX5, PCDH17, PCGF5, PDGFRL, PDK1, PFKFB3, PHACTR4, PI4K2B, PIK3AP1, PIK3R3, PIM3, PLAAT2, PLAAT4, PLEKHA4, PLIN2, PLSCR1, PLSCR2, PMAIP1, PML, PMM2, PNPT1, PNRC1, PPM1K, PRAME, PRKD2, PRRG4, PSMB8, PSMB9, PSORS1C1, PTMA, PUS1, PXK, RAB20, RAB27A, RAD9A, RASGEF1B, RASGRP3, RASSF4, RBCK1, RBM25, RBM43, RBMS1, RET, RETREG1, RFX5, RGS1, RHBDF2, RICTOR, RIGI, RIPK2, RNASE4, RNF114, RNF19B, RNF213, RNF24, RORB, RPL22, RSAD2, RTCB, RTP4, RUFY4, RXFP1, S100A8, SAA1, SAMD4A, SAMD9L, SAMHD1, SAT1, SCARB2, SECTM1, SERPINB9, SERPINE1, SERPING1, SERTAD1, SHFL, SHISA5, SHOX2, SIGLEC1, SIRPA, SLAMF8, SLC15A3, SLC16A1, SLC1A1, SLC25A28, SLC25A30, SLC26A4, SLC2A12, SLC6A9, SLCO5A1, SLFN11, SLFN12, SLFN12L, SLFN13, SLFN5, SLITRK2, SMAD3, SNN, SOCS1, SOCS2, SP100, SP110, SPATS2L, SPSB1, SPTLC2, SQLE, SSBP3, SSTR2, STAP1, STARD5, STAT1, STAT2, STAT3, STEAP4, STOML1, STX11, SUN2, TAGAP, TAP1, TAP2, TAPBP, TAPBPL, TBX3, TCF7L2, TDRD7, TENT5A, TENT5C, TESK2, TEX29, TFEC, TGFB1, THBD, THEMIS2, THSD1, TIMP1, TLDC2, TLK2, TLR2, TLR3, TLR7, TMEM106A, TMEM140, TMEM171, TMEM229B, TMEM255A, TMEM268, TMEM51, TMEM62, TNFAIP3, TNFAIP6, TNFRSF10A, TNFSF10, TNFSF13B, TNK2, TRAFD1, TREX1, TRIM14, TRIM21, TRIM22, TRIM25, TRIM34, TRIM38, TRIM5, TRIM56, TRIM69, TSPAN33, TXNIP, TYMP, UBA7, UBE2L6, ULK4, UNC93B1, UPP2, USP18, USP25, VAMP5, VCPIP1, VEGFC, VMP1, WARS1, WASHC4, WHAMM, XAF1, XIRP1, XRN1, YBX3, ZBP1, ZBTB21, ZBTB42, ZC3HAV1, ZCCHC2, ZFPM2, ZMYND15, ZNF107, ZNF385B, ZNFX1

Column: pnas.2502064122.sd01.xlsx-Human-GeneName
Genes (528): ABCA9, ABLIM3, ABTB2, ACTN2, ADAMDEC1, ADAR, ADM, AGBL2, AHNAK2, AIDA, AIM2, AKT3, ALDH1A1, ALYREF, AMPH, ANGPTL1, ANKFY1, ANKRD22, ANKRD45, ANXA2R, APOBEC3D, APOBEC3F, APOBEC3G, APOL1, APOL2, APOL3, APOL4, APOL6, AQP9, ARG2, ARHGAP17, ARHGAP27, ARHGEF3, ARL9, ASPHD2, ATAD1, ATF3, ATP10D, AZI2, B2M, B3GALNT1, B4GALT5, BAG1, BATF2, BATF3, BCL2L14, BCL3, BIRC3, BLVRA, BLZF1, BMAL1, BRIP1, BST2, BTC, BTN3A1, BTN3A2, BTN3A3, BUB1, C1S, C3AR1, C4orf33, C5AR2, CA13, CALHM6, CASP1, CASP10, CASP7, CCDC184, CCDC92, CCL19, CCL2, CCL4, CCL5, CCL7, CCL8, CCNA1, CCND3, CCR1, CD163, CD274, CD38, CD47, CD69, CD7, CD74, CD80, CD9, CDK17, CDK18, CDKN1A, CEACAM1, CEBPD, CES1, CFB, CGAS, CHMP5, CIITA, CIMAP1B, CLCN5, CLDN23, CLEC2B, CLEC4A, CLEC4D, CMPK2, CMTR1, CNP, COMMD3, COXFA4L3, CPEB3, CPT1A, CREB3L3, CRP, CRY1, CSRNP1, CTCFL, CTSS, CX3CL1, CXCL10, CXCL11, CXCL16, CXCL9, CYP1B1, CYP2J2, CYTH1, DCP1A, DDIT4, DDX3X, DDX60, DEFB1, DEPP1, DHX58, DLL1, DNAJC1, DNAJC13, DRAM1, DTX3L, DUSP5, DYNLT1, EGF, EHD4, EIF2AK2, EIF3L, ELF1, ENPP1, EPAS1, EPSTI1, ERAP1, ERLIN1, ETV6, ETV7, EXOC3L1, EXT1, FAM107A, FAM111A, FAM241A, FBXO6, FCGR1A, FFAR2, FKBP5, FLT1, FMR1, FNDC3B, FNDC4, FPR2, FUT4, FYB1, FZD5, G6PC1, GAK, GALNT2, GALNT3, GBP1, GBP2, GBP3, GBP4, GBP5, GBP7, GCA, GCH1, GCNT1, GEM, GIMAP2, GJA4, GJD3, GK, GLRX, GLYATL1, GMPR, GNB4, GPATCH11, GPX2, GRIP2, GSDMC, GTPBP1, GTPBP2, GUCY1A1, GZMB, HAPLN3, HAVCR2, HDX, HEG1, HELZ2, HERC5, HERC6, HES4, HESX1, HK2, HLA-C, HLA-DOB, HLA-E, HLA-F, HLA-G, HOXD3, HPSE, HSH2D, HSPA6, ICAM1, IDO1, IFI16, IFI27, IFI30, IFI35, IFI44, IFI44L, IFI6, IFIH1, IFIT1, IFIT1B, IFIT2, IFIT3, IFIT5, IFITM1, IFITM2, IFITM3, IFNGR1, IFNLR1, IGFBP2, IL15, IL15RA, IL17RB, IL18BP, IL1R1, IL1RN, IL22RA1, IL4I1, IL6ST, IL7, IMPA2, IRF1, IRF2, IRF4, IRF7, IRF9, ISG15, ISG20, JADE2, JUNB, KCNT2, KCTD14, KIAA0040, KIF5C, KLHDC7B, LAMP3, LAP3, LEPR, LGALS3, LGALS9, LGMN, LIPA, LMO2, LRG1, LRRTM2, LY6E, MAB21L2, MAFB, MAFF, MAP3K14, MAP3K5, MASTL, MAX, MCL1, MCUB, MICB, MKX, MLKL, MOB3C, MORC3, MOV10, MS4A4A, MSR1, MT1A, MT1F, MT1H, MT1M, MTHFD2L, MVB12B, MX1, MX2, MYD88, MYOF, N4BP1, NAMPT, NAPA, NCF1, NCOA3, NDC80, NEURL3, NFIL3, NLRC5, NMI, NOD2, NOS2, NPAS2, NRN1, NT5C3A, NUB1, NUP50, OAS1, OAS2, OAS3, OASL, ODC1, OGFR, OPTN, P2RX7, P2RY6, PABPC4, PADI2, PAK3, PARP10, PARP12, PARP14, PARP9, PAX5, PCDH17, PCGF5, PDGFRL, PDK1, PFKFB3, PHACTR4, PI4K2B, PIK3AP1, PIK3R3, PIM3, PLAAT2, PLAAT4, PLAC8, PLEKHA4, PLIN2, PLSCR1, PLSCR2, PMAIP1, PML, PMM2, PNPT1, PNRC1, PPM1K, PRAME, PRKD2, PRRG4, PSMB8, PSMB9, PSORS1C1, PTMA, PUS1, PXK, RAB20, RAB27A, RAD9A, RASGEF1B, RASGRP3, RASSF4, RBCK1, RBM25, RBM43, RBMS1, RET, RETREG1, RFX5, RGS1, RHBDF2, RICTOR, RIGI, RIPK2, RNASE4, RNF114, RNF19B, RNF213, RNF24, RORB, RPL22, RSAD2, RTCB, RTP4, RUFY4, RXFP1, S100A8, SAA1, SAMD4A, SAMD9L, SAMHD1, SAT1, SCARB2, SCO2, SECTM1, SERPINB9, SERPINE1, SERPING1, SERTAD1, SHFL, SHISA5, SHOX2, SIGLEC1, SIRPA, SLAMF8, SLC15A3, SLC16A1, SLC1A1, SLC25A28, SLC25A30, SLC26A4, SLC2A12, SLC6A9, SLCO5A1, SLFN11, SLFN12, SLFN12L, SLFN13, SLITRK2, SMAD3, SNN, SOCS1, SOCS2, SP100, SP110, SPATS2L, SPSB1, SPTLC2, SQLE, SSBP3, SSTR2, STAP1, STARD5, STAT1, STAT2, STAT3, STEAP4, STOML1, STX11, SUN2, TAGAP, TAP1, TAP2, TAPBP, TAPBPL, TBX3, TCF7L2, TDRD7, TENT5A, TENT5C, TESK2, TEX29, TFEC, TGFB1, THBD, THEMIS2, THSD1, TIMP1, TLDC2, TLK2, TLR2, TLR3, TLR7, TMEM106A, TMEM140, TMEM171, TMEM229B, TMEM255A, TMEM268, TMEM51, TMEM62, TNFAIP3, TNFAIP6, TNFRSF10A, TNFSF10, TNFSF13B, TNK2, TRAFD1, TREX1, TRIM14, TRIM21, TRIM22, TRIM25, TRIM34, TRIM38, TRIM5, TRIM56, TRIM69, TSPAN33, TXNIP, TYMP, UBA7, UBE2L6, ULK4, UNC93B1, UPP2, USP18, USP25, VAMP5, VCPIP1, VEGFC, VMP1, WARS1, WASHC4, WHAMM, XAF1, XIRP1, YBX3, ZBP1, ZBTB21, ZBTB42, ZC3HAV1, ZCCHC2, ZFPM2, ZMYND15, ZNF107, ZNF385B, ZNFX1

Column: pnas.2502064122.sd01.xlsx-Macaque-GeneName
Genes (337): ABL2, ABLIM3, ACSL5, ADAMDEC1, ADAR, ADM, AIM2, AKT3, ALDH1A1, ANGPTL1, ANKFY1, ANKRD22, ANXA2R, APOBEC3A, APOBEC3B, APOBEC3F, APOBEC3G, APOL2, APOL6, ARG2, ARHGEF3, ATF3, AXL, B2M, B3GALNT1, BCL2L14, BCL3, BLVRA, BLZF1, BMAL1, BST2, BTN3A1, BTN3A2, BTN3A3, BUB1, C1S, C3AR1, C4orf33, CA5B, CASP1, CASP7, CCDC92, CCL19, CCL2, CCL4, CCL5, CCL8, CCNA1, CCND3, CD274, CD58, CD69, CD74, CD9, CDK17, CDKN1A, CEACAM1, CFB, CGAS, CHMP5, CKB, CLCN5, CLDN23, CLEC2B, CLEC4D, CNP, COMMD3, COXFA4L3, CPT1A, CSRNP1, CTSS, CXCL10, CXCL11, CYP1B1, CYTH1, DCP1A, DDX3X, DDX60, DEFB1, DHX58, DTX3L, DYNLT1, EIF2AK2, ELF1, ENPP2, EPSTI1, ERAP1, ERAP2, ERLIN1, ETV6, ETV7, F3, FAM241A, FBXO6, FKBP5, FLRT3, FNDC3B, FNDC4, FOXN2, GBP1, GBP2, GBP3, GCA, GCH1, GEM, GIMAP2, GJA4, GJD3, GK, GLRX, GMPR2, GPATCH11, GPR37, GPX2, GSDMD, GTPBP2, GUCA1C, H2AC18, H2AC19, H2AC6, H2BC3, H3C4, HERC5, HERC6, HESX1, HK2, HORMAD2, HPSE, HSPA6, IDO1, IFI16, IFI27, IFI30, IFI35, IFI44, IFI44L, IFI6, IFIH1, IFIT1, IFIT2, IFIT3, IFIT5, IFITM1, IFITM3, IFNB1, IFNGR1, IGFBP3, IL15, IL15RA, IL18BP, IL1RN, IL20RB, IL4I1, IL6ST, IMPA2, IRF1, IRF2, IRF7, IRF9, ISG15, ISG20, JADE2, JAK2, JUNB, KCTD14, LAMP3, LAP3, LDB1, LEPR, LGALS3, LGALS3BP, LGALS9, LGMN, LIPA, LIPC, LMO2, LY6E, LYRM2, MAB21L2, MAFB, MAFF, MAP2, MASTL, MAX, MICB, MILR1, MKX, MLH3, MLKL, MOB3C, MOV10, MT1E, MVB12B, MX1, MX2, MYD88, NAMPT, NAPA, NBN, NCF1, NCOA7, NDC80, NEXN, NFIL3, NMI, NPBWR1, NRN1, NT5C3A, OAS1, OAS2, OASL, ODC1, OGFR, OPTN, PABPC4, PAK3, PANX1, PARP12, PARP9, PCGF5, PDGFRL, PFKFB3, PHF11, PI4K2B, PIM3, PLA2G4A, PLA2G4C, PLAAT2, PLAAT4, PLEKHA4, PLIN2, PLSCR1, PLSCR2, PMAIP1, PMM2, PNPT1, PNRC1, PPM1K, PRAP1, PRKD2, PSMB10, PSMB8, PSMB9, PSME1, PSME2, PTAR1, PTMA, PXK, RAB27A, RASGEF1B, RBM25, RGL1, RGS1, RHOB, RIGI, RNASE4, RNF114, RNF24, RPL22, RSAD2, RTCB, RTP4, RXFP1, SAMD4A, SAMD9, SAMD9L, SAMHD1, SAT1, SCARB2, SCO2, SERPINB9, SERPING1, SLC16A1, SLC16A4, SLC1A1, SLC25A30, SLC2A12, SLCO5A1, SLFN12, SLFN12L, SMAD3, SOCS2, SPATS2L, SPP1, SPSB1, SQOR, SSBP3, STAP1, STARD5, STAT1, STAT2, STAT3, STING1, TAGAP, TAP2, TAPBPL, TDRD7, TENT5A, TENT5C, THEMIS2, TIMP1, TLK2, TLR1, TLR3, TLR7, TMEM140, TMEM229B, TMEM51, TMEM62, TNFAIP6, TNFRSF10A, TNFSF10, TNFSF13B, TNFSF18, TRAFD1, TREX1, TRIM21, TRIM22, TRIM34, TRIM38, TRIM5, TSLP, TTC39B, TXNIP, TYMP, UBE2L6, UNC93B1, USP18, VAMP5, VEGFC, VMP1, WARS1, XAF1, ZBTB21, ZC3HAV1, ZNF385B, ZSCAN12

Column: pnas.2502064122.sd01.xlsx-Cow-GeneName
Genes (278): ABHD1, ABTB2, ACKR4, ADAR, ADGRG6, ADRB2, AKAP7, ANKRD35, APOBEC3B, APOL3, ARHGAP26, ATAD2, ATF3, ATXN3, AZI2, B2M, B3GALT2, BATF2, BHLHE41, BMAL2, BPNT1, BST2, BTC, C2, CA9, CASP4, CASP7, CASP8, CBLN3, CD274, CD47, CD74, CDADC1, CDKN2AIP, CGAS, CGNL1, CHI3L1, CHST1, CIITA, CITED1, CLEC2D, CMPK2, CMTR1, CMTR2, CNDP1, CNP, COXFA4L3, CSDC2, CSRNP2, CUL4B, CXCL10, CXCL9, CXCR4, CYP2J2, DAPP1, DAXX, DCP2, DDIT4L, DHX58, DMRT2, DRAM1, DRC10, DTX3L, EDN1, EHD4, EIF2AK2, EPHX2, EPSTI1, ERAP1, ESR1, EYA1, F2RL1, FBXO16, FBXO33, FCGR1A, FEZ1, FLT3LG, FLVCR2, FOXS1, GBP1, GBP2, GBP4, GBP5, GBP6, GDAP2, GGT6, GJA5, GPR63, GRINA, GTF2B, GUCY1A1, GXYLT2, GYPC, HAS3, HECTD2, HERC5, HERC6, HES4, HS3ST1, ICAM1, ICAM2, IDO1, IFI16, IFI27, IFI35, IFI44, IFI44L, IFI6, IFIH1, IFIT1, IFIT2, IFIT3, IFIT5, IFITM1, IFITM3, IFNB1, IL15, IL15RA, IL18BP, IL31RA, IL7, IRF1, IRF2, IRF3, IRF4, IRF7, IRF9, ISG15, ISG20, JADE2, KDR, KIF5C, KRT75, LAYN, LGALS9, LGI2, LMO2, LY6E, MAD2L2, MAP1LC3C, MAP2K6, MARCKSL1, MCHR1, MGST1, MITD1, MLKL, MOB3C, MORC3, MOV10, MS4A8, MTSS1, MX1, MX2, MYADM, MYD88, NAMPT, NECTIN2, NLRC5, NMI, NOSTRIN, NREP, NUAK2, NUB1, OAS1, OAS2, OGFR, P2RY6, PARM1, PARP10, PARP12, PARP14, PARP8, PARP9, PCDH17, PI15, PIK3CD, PLA2G7, PLAC8, PLCXD2, PLEKHA4, PLEKHA7, PLEKHN1, PLIN2, PLSCR2, PML, PNPT1, PPP2R3C, PREX2, PRICKLE3, PSMB10, PSMB8, PSMB9, PTCHD3, PTPRE, RAB8B, RBM43, RFX5, RGS16, RHPN2, RIGI, RNASEL, RNF114, RNF19B, RSAD2, RTP4, RUNX3, SAMD9, SAT1, SCIN, SDS, SERPINB2, SH2D3C, SHFL, SLC15A3, SLC25A28, SLFN11, SLFN12L, SNTB1, SOCS1, SP100, SP110, SP140L, STARD8, STAT1, STAT2, SULT1C4, TACSTD2, TAF3, TAGAP, TAP1, TAP2, TAPBP, TAPBPL, TBX20, TBX21, TCAF2, TDRD7, TENT2, TENT5A, TGM1, TGM2, THEM6, TIFA, TLE4, TLR3, TLR4, TM4SF1, TM6SF2, TMEM100, TMEM106A, TMEM140, TNFAIP3, TNFRSF1B, TNFSF10, TNFSF13B, TRAFD1, TRANK1, TREX1, TRIM14, TRIM21, TRIM25, TRIM38, TRIM5, UBA7, UBE2L6, USP18, USP25, VCPIP1, VWA5A, WARS1, XAF1, ZBP1, ZC3HAV1, ZDHHC14, ZFPM2, ZNF324, ZNF710, ZNFX1
